Source: Rummagene, which extracts columns of genes from supplementary tables. Genes are given as human symbols even where the study used another organism, and not in the table's order.

Genes (10): CCL11, CCL17, CCL20, CCL22, CCL3, CCL4, CXCL1, CXCL10, CXCL13, CXCL9
Column: v319.xml-Table_4-Unnamed_1

Paper: PMC11232468
